Source: Rummagene, which extracts columns of genes from supplementary tables. Genes are given as human symbols even where the study used another organism, and not in the table's order.

Genes (21): AR, BRD4, CHKA, CHRNA1, CHRNA7, CREBBP, ESR1, MEN1, NR3C1, NR3C2, NR5A2, ORM2, PARP1, PARP2, PGR, PIM1, RARB, RBP1, RORC, RXRA, SLC6A4
Column: 12967_2021_3209_MOESM1_ESM.docx-3-Predicted_target_proteins
Caption: Four studies from the GWAS Catalog were used [**1**]  Additional file 1. Additional figures and tables

Genes (10): EGFR, HEATR3, LMF1, POLR3B, RAVER2, RHBDF1, SLC16A8, SSBP2, TERT, TP53
Column: 12967_2021_3209_MOESM1_ESM.docx-4-Mapped_gene; 12967_2021_3209_MOESM1_ESM.docx-5-Risk_Gene
Caption: Four studies from the GWAS Catalog were used [**1**]  Additional file 1. Additional figures and tables

Genes (13): CHKA, ESR1, ESRRG, NCOA2, ORM2, PARP1, PARP2, PGR, RARB, RARG, RBP1, RXRA, SETD7
Column: 12967_2021_3209_MOESM1_ESM.docx-9-Norcyclobenzaprine_1
Caption: Four studies from the GWAS Catalog were used [**1**]  Additional file 1. Additional figures and tables

Paper: PMC8815269
